Paper: PMC6703421
Gene lists read by software from the paper's tables and supplementary files (Rummagene). Names were converted to human gene symbols, whatever the organism studied; row order is not kept.

Column: mBio.01332-19-st003.xls-Supplemental_Table_S3-LRT-Unnamed_0
Genes (18): TMEM184A LBH PAX9 PADI1 GFOD1 TNFRSF11A LRRC8E C1QBP CAPN14 SMIM5 PPM1K HERPUD2 DENND11 GCKR RRP1B EHD3 N4BP3 CCND3

Column: mBio.01332-19-st002.xls-Sheet1-Regulated_in_RNA-seq
Genes (52): SRRM3 OR51I1 OR51M1 FOLR3 UGT3A2 OR51B6 MAGEA12 TNS1 FTL MYLIP OR51Q1 THY1 OR51B4 LRP3 TLR4 ANXA10 ESM1 SLC27A6 GCKR FBXL16 ADAMTS12 KCNH5 OR51I2 ADAM22 MAGEA2 MAGEA3 LEF1 TMEM74B MNX1 RTN4RL1 GIMAP4 FAM110B CAPNS2 SULF1 CHMP1B MOCS1 LYPD6 CSMD1 TMEM47 HBE1 OLFML3 HBG2 PI15 OR51B5 IL24 TBX3 OR51B2 OR52D1 CD86 FABP4 WNT5A CSAG1

Column: mBio.01332-19-st002.xls-Sheet1-Unnamed_2
Genes (118): KRABD2 SLC2A8 CDH11 NOD2 CD40 PNPLA3 DCP1B AMOT RNF207 PAK6 WNT7B ZNF334 CXCL1 MEST FOLH1 TFCP2L1 DNAH11 KCNS3 PEX5L ARHGEF4 SMO COX7B2 MFAP5 ZC3HAV1L EXO5 TREM2 DNAH14 CCDC88C A4GALT CLCA2 PTPRU MAGEA11 TRABD2A GAGE12J ANO1 BST2 RAPGEF3 PWWP3B CYB561 DOK7 SLC12A8 RIPOR1 PASD1 MARCHF4 POTEF CFAP300 SUSD5 PCDH10 FUCA2 POU2F2 SERPINH1 TUBA3C GAGE2C CELSR3 ZNF558 TNS2 BRINP3 HSD11B1 DUOX1 SEMA3F TNNI2 SETD6 SPDEF CTAG1A SLITRK4 CCL28 PKP1 BDKRB2 MYADM GLB1L3 PCDHGB4 ZNF736 TTC28 NPR2 ULK2 LRCH2 AKR1E2 SOHLH2 SLC38A5 GSTM3 PCDHB6 BOK SLC35C1 MLPH BCAT1 GPR158 CHCHD10 SDC3 B3GALNT1 C3 NPFFR2 EMP3 MTMR8 STXBP6 EVA1C ADAMTS7 MRAS PAOX RTL8B HTATIP2 CDK18 ZNF676 PCDHA6 CDYL2 SYT8 MGST2 SCNN1A EVC2 FGF11 HSPB1 RTL1 RPS6KA2 CHADL CMPK2 DPYSL4 ITM2A KCNN4 SPOCK1

Column: mBio.01332-19-st002.xls-Sheet1-Regulated_in_Birdwell_2014
Genes (100): GABRG2 PTGER2 HHIP TMSB15A AGPAT3 ESM1 ZIC2 PGCKA1 STC1 TNC OCLN COL5A1 GALT PRKAA2 CYP27C1 MGAM ARSB IL21R SYTL4 SERPINB7 ATF7IP2 PLD5 ANOS1 HS6ST2 SMAD9 CCDC80 SERPINE1 EPHB2 VLDLR TBX3 SAMSN1 CXADR SP1 MYO5B APLN ABCA1 KCNH5 FAM20C SCCPDH NALF1 TRIML2 HLA-DOB SCG5 APBA2 CYB561 PLA2R1 RRAGD SAMD3 SERPINA1 TFDP3 NXNL2 DNAI1 ARHGAP28 SDC2 ARHGEF40 ZBTB10 OBSL1 AUTS2 SOBP ABCA13 LEF1 SPOCK3 PI15 CSMD1 ADAMTS20 WIPF1 RNASE7 ETFBKMT EPDR1 DNER VEPH1 ASPHD1 DTNA CMTM6 HBB CTTNBP2 SIX4 LINGO2 ARL14 CTSS TLR4 WNT5A RTP1 FRY FBXL16 PLXND1 MID1 PDPN MIA ALS2 CYP39A1 VGLL3 PPWD1 VRK3 CAMKK2 DOHH NOS1 CPPED1 SLC27A6 OPN3

Column: mBio.01332-19-st002.xls-Sheet1-Unnamed_6
Genes (121): ZSCAN23 FUCA2 HEXA ZNF239 ERVMER34-1 WWC1 KCNS3 CCDC88C ORC5 MEST STXBP6 APOBEC3G GSTM3 KLK10 DUS4L BDH1 CYGB HLA-DQB1 NAP1L3 SIPA1L2 SLC38A5 PAGE5 RHOBTB3 PTGS1 ADAMTS1 NLGN1 MMRN2 PEG3 DHRS2 TMC7 DUOX1 NPFFR2 TLR3 ZNF613 INHA CT55 CXCL1 EIF4G2 HTATIP2 CFAP300 TNNI2 LYPD8 BCAP29 GPR158 THOC5 DNAH11 APOBEC4 BLTP1 FER FGF11 SETD6 TLR2 MAGEA11 PLAAT1 CAVIN2 NCALD ENY2 BST2 ZNF578 C5orf58 PINLYP SLITRK4 ZC3HAV1L NEFL POLR1E SYBU EXO5 ZNF558 SYK NIPSNAP3B IL12A UGT8 IRS1 BEX2 PCDHB6 FMO3 TFCP2 EEF1A1 SPRR3 MAL2 ENTPD3 MNS1 CCL20 COX7B2 HOXA7 RNLS FAM133A FAIM SLC12A8 PCDH10 SESN3 EIF1 NPR2 EPHX4 THSD7A IGFBP7 TREM2 HERC5 TSTD1 TSPAN1 GLB1L3 NIBAN2 BRINP3 PKP1 SSX1 B3GALNT1 COG5 TRIM73 PASD1 CDH11 CCL28 SSX3 EPO RPS6KA2 ULK2 ZNF780B ZNF557 CDH10 ADGRE2 ICAM1 BCAT1

Column: mBio.01332-19-st002.xls-Sheet1-Unnamed_9
Genes (10): LEF1 TLR4 CSMD1 ESM1 PI15 SLC27A6 TBX3 WNT5A KCNH5 FBXL16

Column: mBio.01332-19-st002.xls-Sheet1-Unnamed_11
Genes (38): FGF11 B3GALNT1 GPR158 CXCL1 BST2 KCNS3 FUCA2 NPR2 HTATIP2 SLC38A5 SLITRK4 BCAT1 DNAH11 GLB1L3 CCDC88C PASD1 PKP1 ZNF558 CCL28 MAGEA11 RPS6KA2 MEST TREM2 ZC3HAV1L PCDH10 CDH11 GSTM3 CFAP300 STXBP6 BRINP3 TNNI2 COX7B2 SLC12A8 PCDHB6 NPFFR2 ULK2 SETD6 DUOX1
